Paper: PMC7288273
Gene lists read by software from the paper's tables and supplementary files (Rummagene). Names were converted to human gene symbols, whatever the organism studied; row order is not kept.

Column: genes-11-00586.nxml--Gene
Caption: S7 and S8. For genes with rare multi-allelic variants, no significant associations were found (**Table 5**)  Top Gene-level Association Signals for Genes with Multi-allelic Sites. We performed simple burden, SKAT, and VT tests under the two different minor allele frequency cutoffs, 0.01 and 0.05. No results were significant under the threshold α=2.5×10−6. For each rare-variant test performed, we show the test statistics, p-values, the number of variant sites, and the number of multi-allelic variant sites for the top 3 signalsPTPN22CROCCHLA-DQA1ABTB1DTNBP1NRBF2TTC15WNK1MLKL
Genes (8): ABTB1 ARHGEF40 BRD3 DMBX1 METTL8 MLKL SEMA7A TRAPPC12

Column: genes-11-00586.nxml--Gene_1
Genes (9): ABTB1 CROCC DTNBP1 HLA-DQA1 MLKL NRBF2 PTPN22 TRAPPC12 WNK1
